Paper: PMC7106734
Source: Rummagene, which extracts columns of genes from supplementary tables. Genes are given as human symbols even where the study used another organism, and not in the table's order.

Column: 12864_2020_6690_MOESM5_ESM.xlsx-Table_S5-Unnamed_6
Caption: Moreover, the fixation index (FST) [3**5**]  Additional file 5: Table S5. The highly differentiated SNPs within the highly differentiated windows. The bold italic highlighted rows (*) represent the SNPs which identified in association test and for DAF analysis
Genes (14): RPL37A, FLRT3, COX8C, FAM181A, TACR3, COL6A5, ASB2, ARGLU1, TCL1A, MYO15A, RTL9, GPD1L, MXRA5, PRIMA1

Column: 12864_2020_6690_MOESM5_ESM.xlsx-Table_S5-Unnamed_8
Genes (13): BDKRB2, FAM181A, LRRC8C, ADARB2, PIK3R4, NALF1, PRKX, UBP1, NDUFA10, CENPE, ZWINT, ASB2, UNC79

Column: 12864_2020_6690_MOESM3_ESM.xlsx-Table_S3-Unnamed_3
Caption: exist in unaffected groups. We calculated the Cross Population Extended Haplotype Homozygosity (XP-EHH) value [**3**]  Additional file 3: Table S3. The highly remarkable regions (XP-EHH > 2) with annotation
Genes (13): PLOD1, C18orf54, MDM2, SATB1, PPP1R14C, NMBR, SOX21, TBX5, SPRY2, PTPN13, CCL20, MSR1, C10orf90

Column: 12864_2020_6690_MOESM3_ESM.xlsx-Table_S3-Unnamed_5
Genes (12): SPHKAP, RBM19, CITED2, ZNF385D, FGF20, PCMT1, DOCK1, FLRT2, NDUFA10, CPSF6, SNRNP27, MIIP
